Paper: PMC10751324
Gene lists read by software from the paper's tables and supplementary files (Rummagene). Names were converted to human gene symbols, whatever the organism studied; row order is not kept.

Column: fgene-14-1320185.nxml--Target
Caption: an important role in regulation of paclitaxel resistance (Table 1; Figure 1), cisplatin resistance (**Table 2**)  The role of circRNAs in regulation of cisplatin resistancePDK1FGF9ATP7ASLC7A11NFIBRAB1ACLUPPA1, JNKLIF, STAT3FMNL3, CEBPGGAS7SCA1
Genes (9): ATP7A ATXN1 CLU FGF9 GAS7 NFIB PDK1 RAB1A SLC7A11
